Paper: PMC11963831
Source: Rummagene, which extracts columns of genes from supplementary tables. Genes are given as human symbols even where the study used another organism, and not in the table's order.

Column: CPZ1-5-0-s001.xlsx-Sheet1-Sample
Genes (10): RPS13, RPS15, RPS16, RPS17, RPS18, RPS19, RPS20, RPS21, RPS23, RPS5
